Paper: PMC8474815
Source: Rummagene, which extracts columns of genes from supplementary tables. Genes are given as human symbols even where the study used another organism, and not in the table's order.

Column: 12935_2021_2213_MOESM2_ESM.xlsx-GE_5AZA_vs_DMSO-fold2_0_rawp0_0-Table_S1_Differentially_expressed_genes_in_MDA-MB-231_and_BT-549_treated_with_5-Azacytidine
Caption: To characterize the transcriptional landscape alterations in TNBC in response to DNMT inhibition, MDA-MB-**2**  Additional file 2: Table S1. Differentially expressed genes in MDA-MB-231 and BT-549 treated with 5-Azacytidine
Genes (380): HMGN2, ATP5MK, METTL27, KIAA1755, CDK2, DEPDC1, RNF208, NFYB, H4C3, ASNS, H2BC3, TMPO, NFE2L1, ZNF43, PHLDA3, IL1RAPL1, TICRR, CCNB1IP1, TACC3, AURKA, PBK, DHX15, H2AC11, KLF4, FANCB, TPPP3, SGO2, ANK1, H1-4, ZBTB7A, TTC36, CDK1, CYP2E1, CDCA3, SEC61G, SRSF2, H3C12, VPS8, PRDX1, CANX, SMIM1, SKA2, IQGAP3, NUSAP1, MARK4, DTNBP1, CDK2AP1, C20orf96, SNRPG, MND1, H4C2, RFC3, SEPTIN5, KDM1B, ZNF865, SLC50A1, AMDHD1, NME3, MRPL34, RBM8A, H2AC12, SESN2, FNIP1, APELA, CEP170B, ZMIZ1, PRC1, RNF145, NEIL3, POLE2, NUPR1, KNDC1, GASK1B, RRAGC, CPLANE2, HUWE1, MCM10, SNAI3, PLEKHB1, WDR19, PATL2, PGLS, CD177, EP300, KIF20A, HAT1, CFAP70, SNX30, MEST, SUV39H2, NCAPG, MTHFR, MAGED1, CLDN1, JOSD2, PDE7B, CIP2A, METRN, UGGT1, FYRD1, KAT2B, TSNARE1, SHCBP1, CAMK2D, SLC7A11, NEK9, UHRF1, TUBA4A, RAD51, USE1, MANF, DNAJA1, SLFN5, PLK4, ZBTB20, SPAG5, FBXL15, FIRRM, CCDC134, SRGAP1, KIF23, H2BC11, NDUFB3, KIF4A, LOC102724594, RAD51AP1, MXI1, FSIP1, CENPK, BBC3, SPACA9, H2BC13, ORC6, TRAIP, WIZ, CEP152, BTG1, GTSE1, MPV17, MTFR2, MICOS10, NATD1, ANLN, TPRKB, KIF13B, DSCC1, RRM2, FAM111B, PDSS1, DUT, COL6A2, ATP2B1, TARDBP, PPAN-P2RY11, NOTCH1, PEX11G, CCNB1, PRELID3A, RPLP1, PIERCE1, PAN2, RPA3, KIF2C, ARHGAP11A, FBXL20, KPNA2, YBEY, UBE2N, ESRRA, CDC20, HES7, TCP11L2, NEU1, SPDL1, EME1, PPIA, H2BC14, TNXB, INCENP, PPP1R15A, SCARF2, SLC38A1, MROH1, PDIA6, LDHA, TIMM9, VPS13D, TRIP13, NEURL1B, ESPL1, POLQ, PPARA, CENPI, SLC2A11, ERO1B, BLTP1, KMT2C, LIG1, MCRIP2, UBR7, MAD2L1, TK1, FLYWCH1, CREBRF, PIK3CB, S100A10, NT5M, RANBP1, CEBPB, TNKS, ERCC6L, WDR24, PLEKHA2, RAD54B, SRRT, IRF5, NUP85, HDDC3, FAM86B2, KDM7A, TPGS1, FTH1, EFEMP1, PSMB1, SLF1, MELK, H2AC14, IARS1, PTP4A3, PIMREG, PBX1, GINS2, SLC52A2, WARS1, SEC11C, RBX1, HYLS1, TNFRSF14, HNRNPL, GPR35, CFAP251, NR1D1, TMEM268, RTEL1, HPS4, CENPO, TROAP, ACTB, GPNMB, SPIRE1, CCDC82, SPATA31G1, CNNM2, TPX2, COL1A2, PER1, PID1, HS1BP3, ENO1, DIAPH3, HSPA6, HNRNPAB, KIF15, TP63, PWWP2B, DHFR, GRN, ZFHX3, PLK1, NCAPD3, FANCI, WDR81, PIF1, H2BC5, HJURP, H3C2, ADM2, DBF4, TOM1, H4C1, ASF1B, CENPE, ACTMAP, SMC4, TNFRSF10B, ESCO2, LTC4S, PPP1R3F, MMAB, KCTD13, IFT25, SGO1, HMGCL, CRELD2, TPP1, IDH2, KIF22, CDCA2, SKA3, GINS4, ATXN2L, RAB3IL1, RAD51C, KNSTRN, CLIP2, SEM1, LSM5, NICOL1, FTL, E2F8, BIRC5, POMP, CDC25C, PACS2, DDX11, ARHGAP11B, VPS37C, CENPN, UCN, CLSPN, LAMB3, CENPS-CORT, DBI, HSD17B8, RAD54L, FAM111A, PAPSS2, PDIA4, TMEM134, CENPQ, DNAJC9, PSMC3, DERL3, SCG2, POC1A, SQSTM1, BRIP1, DTYMK, ZNF680, SOD1, MOB4, DPY19L2, HYOU1, HSPA14, BUB1, SULT1A4, UBR4, SKA1, CD55, PCNA, CACYBP, DDR2, TUBG1, SASS6, PCSK4, CSRP2, HASPIN, ZDHHC1, NPAS1, USP43, PLD6, MYBL2, GINS1, RBBP7, TRMT61A, LRR1, SACK1D, ALDH6A1, ATP5MC3, RNPEPL1, IFT27, SLC14A1, RGPD5, ZWINT, CDCA8, CCPG1, RIPOR1, MNS1, NCAPD2, C8G

Column: 12935_2021_2213_MOESM3_ESM.xlsx-GE_DECITP_vs_DMSO-fold2_0_rawp0-Table_S2_Differentially_expressed_genes_in_MDA-MB-231_and_BT-549_treated_with_Decitabine
Caption: To characterize the transcriptional landscape alterations in TNBC in response to DNMT inhibition, MDA-MB-2**3**  Additional file 3: Table S2. Differentially expressed genes in MDA-MB-231 and BT-549 treated with Decitabine
Genes (363): TPGS1, SPACA9, TNKS, PABPC1L, MTHFR, TCN2, MAD2L1, XRCC4, FCGRT, FANCB, ACTMAP, IGIP, CDKN2C, JOSD2, GINS1, GADD45A, PBX1, MEST, RRAD, RNPEPL1, MT-ATP6, ZNF598, CRELD2, CKS1B, ATL1, CDKN2D, H1-2, HNRNPL, MGAT5B, H4C6, CTDNEP1, VBP1, TRIM39, CD177, SUSD6, HMGCL, NEK9, PPIA, E2F8, ZBTB20, CENPI, CENPU, FTL, BRI3BP, PNN, AKAP6, DOHH, PIP5KL1, GTPBP2, SYPL2, CDC20, SCG2, SQSTM1, TPGS2, MCM10, RBM8A, KIF7, UPK3BL2, BRPF3, RIPOR1, NOTCH1, METTL27, DNAAF10, TMEM134, GTSE1, CCDC34, BTG1, APLN, XRRA1, HES7, TMEM40, TBC1D30, PTH1R, PAPSS2, SGO1, ESPL1, SASH1, IL24, HECW2, DNAJC9, CDK2AP2, ZBTB7A, P3H2, SESN2, CENPQ, MYCBP, ZDHHC1, IGFBP1, PPDPF, PRDX1, TPRKB, GINS4, ASF1B, HNRNPH1, ASNS, PXDC1, DHFR, CDC42, PCLAF, RAPH1, SLC2A11, IFT27, NDUFB3, MPV17, NCAPG, CCNB1IP1, EP300, CLIP2, TBCE, UHRF1, NCAPD3, PTP4A3, SKIC8, UBR4, HSPBAP1, VGLL4, DNAL4, DBF4, PDIA4, LRRC75B, MAGED1, FYRD1, PACS2, TRIP13, CFAP70, MCRIP2, HS1BP3, APC2, CLCN5, SNRPG, ZGLP1, TRAPPC6A, NFKBIE, ESRRA, CENPK, SCAND1, IFT25, WIZ, FBXO5, NNMT, H2BC5, SNORC, PSG8, SKP2, HYLS1, RRAGC, TMEM52, KDM1B, CREBBP, PTPN23, AHRR, PSMB1, ATP2B1, ANLN, MXD1, TPBG, MAGEB2, XIAP, ESCO2, SNAP91, TOM1, SACK1D, AMY2B, NCOR2, PIGH, YBEY, RBX1, MT-ATP8, KLF4, HNRNPDL, SKA3, PPARA, MRPL34, PLEKHA2, RPS28, SHC2, CCDC82, MANF, TH, CBX7, MOB4, BIRC5, CLSPN, COX20, LDAF1, FAM86B1, SLC7A11, CYB5R2, ZNF92, FAM111B, OXLD1, MTF2, CNN3, PLD3, BUB1, CCPG1, PDIA3, FTH1, GRN, DNAJA1, MNT, SPC25, TMSB4X, SHANK3, PYCR1, KLF16, PBK, APAF1, VAT1, CTNNAL1, PCNA, TPX2, H3C2, AMDHD1, GAB2, SRSF2, CNNM2, POLR3D, PRC1, CEBPG, RAB3IL1, PEX11G, MYBL2, MYL6, IRF5, SHCBP1, TSACC, TNFRSF10B, ANKRD24, TPPP3, ZNF460, NR4A1, SNRPD1, MYBL1, COMTD1, MT-CO3, RGPD5, ECT2, PLEKHB1, SRSF7, ZCCHC14, PKM, PPCS, KDM7A, OPRL1, ALKBH7, ANAPC15, ZZEF1, BAIAP2L2, ZNF865, KLHDC7B, SOD1, ZFHX3, KICS2, DUSP1, ALYREF, SUV39H2, ARHGAP11B, RFC3, NUPR1, TSPAN10, FIRRM, PWWP2B, SRRT, CAMK2N1, BBC3, CENPL, MARK4, WARS1, ZNF680, SPHK1, TTC28, XPOT, PSMC1, CCN3, NMNAT2, BORCS6, FLYWCH1, NCAPD2, PEX6, SPAG5, ALDH16A1, ABHD8, ZNF207, WDR24, CALR, CEBPB, PI4K2B, NEIL3, ACY1, KCNQ4, KAT2B, TIMM9, SLC25A38, SYNE3, NAF1, DNAJB11, SEM1, TK1, KCTD13, KNSTRN, SARM1, SNRPE, PIK3CB, CEP170B, WDR25, CYBA, PDIA6, CACNB1, TMSB15B, PID1, DHCR24, KLF15, RAD54L, CFAP251, CENPN, TPP1, SEC11C, RFX1, UCN, H2BC14, NATD1, KMT2C, FBRS, HYOU1, PSMA2, ADM2, RAD51AP1, PAGE2B, MICOS10, APELA, LAMB3, CYP2E1, SMC4, NFAT5, MACROD1, IFI6, SMIM14, USE1, RANBP1, S100A10, KIF23, BMAL2, SLC52A2, G2E3, ABHD16B, ENO1, TSNARE1, CXCL3, STOX2, DERL3, INCENP, LDHA, ATP5MC3, GPSM3, PLK4, DIAPH3, TMEM268, DUT, TROAP, ZNF333, HIBCH, POMP

Column: 12935_2021_Article_2213.nxml--Names
Caption: Biosystems on QuantStudio 7/6 Flex qPCR (Applied Biosystems) using primer pairs listed in Table **1**  SYBR green primer sequences used in current studyGAPDHTPX2FTH1BBC3KLF4CEBPBPTP4A3PPARABIRC5KIF23MAD2L1NCAPGPBKPLK4
Genes (14): PBK, BIRC5, FTH1, PLK4, MAD2L1, NCAPG, KIF23, PTP4A3, CEBPB, PPARA, BBC3, KLF4, GAPDH, TPX2
